Paper: PMC13644294
Source: Rummagene, which extracts columns of genes from supplementary tables. Genes are given as human symbols even where the study used another organism, and not in the table's order.

Column: v1.xml-Table_1-Gene
Genes (26): ACTN3, ADRB1, AGT, AOC1, CASR, CDKAL1, CLOCK, CYP2R1, FGF21, FTO, GC, GCKR, HLA-DQA1, IGF2BP2, IL6, LDLR, MC4R, MCM6, MTHFR, MTNR1B, PER3, TCF7L2, TMPRSS6, TRHR, VDR, ZPR1

Column: 12263_2026_822_MOESM1_ESM.docx-0-Gene
Genes (17): ACTN3, ADRB1, AGT, CDKAL1, CYP2R1, FTO, GC, GCKR, IGF2BP2, LDLR, MC4R, MTHFR, MTNR1B, TCF7L2, TRHR, VDR, ZPR1
